Paper: PMC13616921
Source: Rummagene, which extracts columns of genes from supplementary tables. Genes are given as human symbols even where the study used another organism, and not in the table's order.

Column: 41467_2026_76852_MOESM4_ESM.xlsx-Fig8A-Cancer_type
Genes (43): POLG, POLE3, NME4, POLK, POLD3, POLH, ERCC3, SLC28A2, NT5C1A, POLM, POLD1, NME5, NT5C1B, POLD2, POLI, CDA, POLE, SLC28A3, NT5C3A, POLQ, POLE2, NT5C, SLC29A2, DCTPP1, DNMT1, SLC28A1, CMPK2, NT5C2, POLB, NME7, NME3, NT5C3B, DNMT3A, DCK, POLL, POLE4, CMPK1, NT5M, DNMT3B, POLA1, NME6, SLC29A1, DCTD
